Paper: PMC10030950 (part 2 of 2)
Gene lists read by software from the paper's tables and supplementary files (Rummagene). Names were converted to human gene symbols, whatever the organism studied; row order is not kept.

Column: Table_1.xlsx-IRGs-The_immune-related_genes_obtained_from_the_ImmPort_database
Caption: part of their common mechanism. After eliminating duplicate genes, 1793 IRGs were obtained ( **Supplementary Table 1**)  Click here for additional data file
Genes (1375): TNFRSF11B, FGF11, PSMD11, CD72, NPPB, TSHB, ESR1, ALB, SECTM1, CCL18, CD4, GDF7, NOX1, ELANE, PDYN, KIR2DL5A, TYROBP, IRF7, KIR2DS1, CCL4L2, NGF, MX2, HCST, EPO, INPP5D, PLSCR1, IL1R2, CMTM1, PIK3CA, TINAGL1, BCL3, HLA-DOB, IL10RA, REG3G, MARCO, LOC102724971, FGF3, BMP5, PIK3R3, GAL, RARB, LCN8, DEFA1B, ICOS, BPIFB4, C5AR2, DEFB124, CRABP2, BMP15, KLRK1, IL6R, DEFB110, SH2D1B, GALR3, GRP, OSGIN1, PSMC5, RLN1, RLN3, IL21, IL34, AMH, PPP3CA, TNFRSF9, C8G, RXRB, TSHR, PPARG, GNRH2, PIK3R1, DEFB135, MC1R, AZGP1, NCR2, ITGAV, TGFB2, CCL3L3, OXT, RORB, IL12B, PENK, PTX3, CXCL1, EDNRA, RETNLB, S100A12, HTR3B, CXCR3, GDF2, FGF1, CALCR, BPIFA3, NFATC4, RBP1, GPR33, ENDOU, VEGFD, HLA-DRB4, CRABP1, UBR1, DKK1, FGF7, KIR3DL3, CLEC4M, TFRC, SPP1, ANGPTL5, PDGFC, NPR3, GZMB, ICAM2, OPRM1, SST, PSMB8, HSPA5, S100P, TRIM27, IFNA10, FGF5, SSTR5, PAK4, CREB1, SDC4, LCNL1, DEFB104A, NFATC1, TGFBR1, CETP, JAK1, MSTN, TNFSF8, MANF, LANCL1, TNFAIP3, IL3RA, CXCL12, NR2E1, SEMA6C, CMTM7, OGFR, CD40LG, HTN1, SYTL1, CCR10, RARG, ADM2, TNFSF4, INHBB, DEFB131B, BMPR2, APOBEC3C, CRLF2, GDF11, ACVR2B, ADIPOR2, PLXNB1, LCN9, CANX, CCN1, FIGNL2, ESRRG, PLAAT4, FGF16, IL36A, KIR2DL4, IL16, CXCL14, DCD, NFKB1, NR1I2, LYN, ORM2, PROK2, CCL28, PPP3CC, MAPK3, HLA-DPB1, FGF4, ZAP70, RNASE3, LGMN, NRG1, PPP3CB, KLRC2, ADA2, CXCR2, IL17C, DEFB112, IL9, EBI3, BPIFB2, TNFRSF10B, PPBP, BMPR1A, TYMP, AGER, BMP2, CD28, CCN2, BRAF, SPAG11A, AVPR2, BLNK, NR1D2, HLA-DQA2, MR1, ADRB1, PSMD8, DEFA1, KIR2DL1, DEFB126, GCG, HLA-DRB3, UCN, AMELX, PLXNA2, PSMC4, PGR, LECT2, BDNF, TMSB15B, CCR9, SCTR, CCL5, PSMC6, AKT1, TMSB10, RORC, PRDX1, PAK3, NFATC2, CALR, MCHR1, RORA, RFXAP, TPM2, IL38, REG1A, FGF13, PSMD14, LCN10, HSPA1L, AKT2, PSME1, IL17RA, IL13, NCR1, IL12A, IL7, PIK3R5, AMHR2, TNFRSF4, FGF6, TNFRSF25, BIRC5, PRKCQ, HLA-G, CTSS, PGLYRP2, TNFRSF8, TRH, OPRL1, CCL22, PIK3CB, STAT1, ICAM1, PTGS2, HJV, IFNL3, NGFR, IL27RA, DEFB127, HSPA1B, IFITM1, HLA-DRB5, TG, CLDN4, TAFA5, CMTM6, NR4A1, PIK3R2, IL33, EDNRB, RXRA, SEMA4B, GPR32, SFTPA1, TIE1, HDGFL3, IL17RB, KL, FSHR, ESRRA, AQP9, S100A13, CCL27, S100A8, ARRB1, CRLF1, GHR, ADIPOR1, TSLP, PI15, F2RL1, GPHA2, CRH, SP1, FGA, SEMA4A, SBDS, CBLC, PGLYRP3, SFTPA2, CSF1, INSL5, IL10, CAMP, KIR2DS4, GRAP2, SAA1, PTGDR2, PAK1, DEFB130A, KIR2DL2, FABP2, IL4, NR2F2, OSMR, SEMA4G, GHRL, CCL19, SEM1, EPOR, TACR1, CSPG5, TAFA3, EDN3, APOBEC3A, PSMD6, CMTM5, IGF2, PTGER4, FGF9, TFR2, LTBR, ANGPTL2, SDC3, PTGER3, PTPN6, VIP, BMP6, NR1H2, PSMC3, DEFB136, FYN, SOS1, IL17RE, GNRHR, PDGFRA, IFIH1, IRF9, KLRD1, S100A7A, TGFB3, LOC102723407, RASGRP1, DEFB106A, IL12RB1, ADM, CCL7, OBP2B, OSTN, DEFA5, GCGR, WFIKKN1, SEMG1, PRKCG, ANGPT4, BPIFA2, NR3C1, ISG15, DEFB116, CD14, PTHLH, IREB2, GDF15, IFNA6, RARA, IL22RA2, PTGDR, CSF3, BPHL, CST4, DCK, DEFB131A, PLXNA1, TLR4, CDNF, CTSG, IL11, IFNW1, SEMA4D, DEFB1, RAC1, RNASE7, IL21R, NRP2, MSR1, RFX5, IL27, PGLYRP4, INSL3, IL2, RAET1G, CALCB, CCL2, PTGER1, GMFB, HLA-B, CYSLTR2, TNFRSF6B, ITGAL, DEFB103A, CXCL17, DAXX, GNLY, ORM1, CCL4L1, TLR3, HDGF, PDGFA, CDH1, PRKCB, HLA-DPA1, XCL2, HTR3E, GLP2R, LCK, OPRD1, JUN, IL22RA1, CD244, VAV3, AEN, CSRP1, IFNAR1, TMSB15A, CXCL13, TNFRSF14, ULBP3, DUOX1, DEFB125, VIPR1, NR2C2, KIR2DS3, NOX5, FABP4, HRG, ACVR1B, FGF18, ELN, SHC1, FCN2, IL17B, QRFP, CCR4, FGF2, APOD, CTF1, GPI, PSMD13, KLRC1, AVP, PTN, HSPA8, DUOX2, ARTN, CD8A, LTA, HMOX1, PSMD1, LEAP2, SEMA3E, IL1B, PI3, PIK3CG, PTPRC, IL17RC, CHUK, DEFB107B, UBXN1, CMKLR1, CGB3, AGRP, PTGFR, AHNAK, IL26, CACYBP, PLXND1, NOX4, ILK, VIPR2, TNFSF9, NOS2, IL36R, TYK2, SEMA6D, IFNA16, NCK2, IL9R, LIFR, NR0B2, GDF3, TAP2, FCGRT, CDK4, POMC, TNFSF14, HTR3C, GHRHR, MTNR1B, BMP8B, VIM, TNFSF11, HBEGF, LMBR1L, IFNA13, CD247, HSPA2, SEMA3D, AGT, ERAP1, IL36G, TAC1, ARG2, TNF, FGFR1, COLEC12, NR2C1, PRL, FABP7, AKT3, CD1D, PSMC1, GFAP, HLA-DQA1, LGR4, IL17D, APOBEC3F, SSTR1, C5AR1, CD320, CCL20, TUBB3, FGF19, IFNGR1, CD86, CYSLTR1, CARD11, CCL8, CD19, FURIN, NCOR2, GLP1R, FGFR2, FCER1G, LEFTY1, CRP, IL1RAP, SHC4, CCR8, ADRM1, SEMA3C, IKBKG, SLC11A1, IL20RB, IL5RA, MLN, CHP2, WNT5A, BID, NR4A3, NR4A2, RBP2, NRG2, FLT3LG, SEMA3B, DEFB107A, CD22, GUCA2A, PAK5, TNFSF18, CRHR1, SLC29A3, CCR5, RAET1E, CXCR5, OXTR, PNOC, SCT, PDCD1, TRAF3, IL37, FGF17, PF4V1, KIR3DL1, RELB, CBL, AP3B1, TNFSF13B, PSMC2, SCGB3A1, INSL4, SLC40A1, HSP90AA1, SEMA5A, MIA, TNFRSF19, LILRB3, CCL14, EDN1, MUC4, NCK1, TNFRSF10C, IFI30, IL20RA, ITK, GALP, LTB4R, CCL4, IFNL1, CD70, VEGFC, HSPA6, RETN, INHBE, VGF, LTB, LEPR, PTK2B, HLA-DRB1, THRB, S1PR2, S100A14, CD81, ULBP1, PLXNB2, PLA2G2A, ANGPTL3, NDP, SOD1, SEMA4C, MAPT, SHC3, CRIM1, GREM1, FGF12, PAK6, IFNA4, CXCR6, VEGFB, FGFR3, NTF3, ANGPTL6, CCL17, VCAM1, NPPC, TNFRSF10D, LGR6, KNG1, NOX3, TNFRSF13C, KLKB1, ACKR3, ESR2, FPR1, SHC2, CCR1, S100A3, ACVRL1, MBL2, ZC3HAV1L, CTLA4, IL2RG, IFNA7, NR3C2, UNC93B1, IL36RN, CXCL5, IGF1, CCL15, CGA, IFNLR1, CELA1, LCN6, TNFRSF1A, BST2, PSMD4, LEFTY2, GRK2, APOBEC3H, ACTA1, CER1, LTBP1, FGF10, TNFRSF21, CCL16, BPIFB3, EREG, RELA, MASP1, PPP4C, CCL23, KLRC4, IGK, S100A6, SEMA3F, APLNR, NR6A1, CNTFR, NRP1, SLPI, JAG1, NR0B1, BMP1, CCL3L1, IL23A, PPARD, ERAP2, CDC42, LIMS1, JUND, NFYC, KLRC3, CCRL2, PGRMC2, HRAS, DES, PRTN3, GHSR, SKIC2, BTC, IL4R, STC2, ANXA6, OAS1, ISG20L2, SLC22A17, CGB1, INHBC, PPP3R1, CMTM2, S100G, S100A16, TXK, ARAF, GNRH1, PRLHR, ACKR1, CHGA, FCGR3B, UMODL1, GH1, IL17A, CCR6, SAA2, TNC, THPO, CD3G, VAV2, PTH, DLL4, IL6, PDF, GRN, ITGB2, CXCR4, NOD1, IFNA8, CYLD, TPT1, S100A11, TMSB4Y, OGN, CCR7, CCL3, NFYB, CD74, HCK, AIMP1, MX1, CD1C, S100B, CMA1, PLXNA4, BTK, UCN2, INS, SLIT2, PLAU, SORT1, KITLG, CSF2, SLURP1, HLA-C, CD3D, TANK, PTH1R, IL1A, C3, IL19, DEFB104B, MC2R, CASP3, AVPR1A, MPO, IRF5, CSF2RA, ACVR2A, NR2E3, CD1E, DEFB108B, NRG4, MIF, PSPN, APOH, CCL11, MICB, DEFA6, ULBP2, MUC5AC, RBP5, PRF1, PML, KCNH2, IFNAR2, VEGFA, HLA-A, MAPK8, LHCGR, GBP2, RAC2, NAMPT, DEFB105A, PLXNB3, RXFP3, HLA-DMA, MASP2, NENF, ACTG1, EPPIN, PRKCA, RHOA, PDGFD, INHBA, DEFB121, PSMD7, S100A7, IL33R, AR, CNTF, ECPAS, ABCC4, FGF21, ELAVL1, DEFB132, MALT1, LMBR1, PTGER2, TNFRSF12A, PPY, SEMA4F, TLR1, CRHR2, IL11RA, SFTPD, PRLR, FABP12, IFNL2, ESM1, PPIA, PDGFRL, IFNB1, LGR5, LIF, ACKR4, IL17F, DEFB106B, RAET1L, SCG2, RABEP1, FCGR2B, AZU1, SLIT1, DHX58, NPR1, MMP12, BPIFC, HNF4A, CD79B, IRF3, NOS1, PLAUR, PYY, ZC3HAV1, IL7R, IFNG, TNFRSF13B, PSMD2, CMTM4, NFYA, GPR17, DEFB115, FLT4, S100Z, KIR2DL3, F2R, ROBO3, DEFB129, DEFB130B, A2M, NDRG1, NRAS, ACO1, OASL, WFDC2, GDF1, STAT3, NMB, CXCL3, PIK3CD, IGH, FABP3, PDGFB, CCR3, PLCG1, NR1I3, RIGI, RASGRP3, SEMA5B, LTBP2, SSTR2, HTN3, DEFB128, BECN1, LTBP3, MYDGF, ADIPOQ, NTS, DEFB103B, IFNA21, XCL1, CKLF, TNFRSF11A, TRPC4AP, CR2, ANGPTL4, GSK3B, SDC2, PPP3R2, HTR1A, IL13RA1, S100A10, CXCL8, CD1A, RXRG, HLA-E, PROCR, GPHB5, PTH2R, MC4R, KDR, FASLG, PSMD5, PTGDS, PGLYRP1, SRC, NR2F6, IL22, SEMG2, ACKR2, VTN, GALR2, SDC1, PGC, CAT, GAST, EED, GRB2, ROBO1, CD79A, FGF22, PMP2, HSPA1A, ENG, RXFP1, OBP2A, CYBB, IAPP, FAM3B, IFNK, CXCL16, S1PR1, GDF9, ECD, R3HDML, IL3, PSMD3, TEK, RNASEL, ANGPTL7, UCN3, PSMD10, COLEC10, CGB2, ADRB2, CRLF3, IL5, NPPA, GKN1, CSF3R, HTR3D, TGFBR2, CXCL6, SEMA7A, HAMP, IL31, GDF10, DEFA4, APLN, HSPA4, EPGN, CGB7, RBP7, CMTM3, GNAI1, PMCH, IFNA17, LEP, MAP3K14, MAP2K2, PDGFRB, CD3E, RSAD2, PTAFR, CXCL11, CXCR1, TAFA2, TRHR, TMSB4X, PLXNC1, PSME2, FSHB, CSH1, CSH2, TNFRSF18, IL13RA2, NPFF, IFNA5, CCK, GDF5, TRIM22, TRIM5, NRTN, NUDT6, MET, FABP9, SH2D1A, NEO1, TGFB1, FGF20, SH3BP2, CMTM8, UTS2B, NOD2, AREG, FCGR3A, NFKBIZ, CX3CL1, APOM, IGF2R, CD209, HLA-DOA, BCL10, FPR2, IL10RB, IL6ST, SLC10A2, DEFB113, CSHL1, TNFRSF1B, FGF8, IFNA14, DEFB119, STING1, PTH2, OPRK1, IL15, FABP6, LRP1, PGF, GH2, HDAC1, IFNA2, SOS2, NR1H4, RAC3, CSF2RB, BMP7, TAP1, DEFB134, TLR2, BACH2, DEFB4B, PSME3, HTR3A, PAK2, CCL25, EGF, NFKBIB, GPER1, NEDD4, FAS, SERPIND1, IGF1R, CD48, AGTR2, DEFB114, IFNA1, NFAT5, RBP4, CD40, LRSAM1, CCL24, S100A9, NLRX1, CHP1, CLEC11A, TXLNA, CTSL, MDK, PLCG2, LALBA, INSR, PDK1, ROBO2, LCP2, KRAS, VAV1, DEFB105B, CALCA, IL2RB, CHIT1, CCN3, CD1B, PDIA2, TEC, CXCL10, BMP3, S100A2, TAFA1, SEMA6A, NR5A1, TCHHL1, FLT3, HGF, BMP8A, LPA, NPY, MTNR1A, TNFRSF17, PRDX2, NR1D1, MAP2K1, CGB5, UTS2, NR2F1, IL1R1, OSM, IL24, IL23R, FAM3D, ANGPTL1, ANOS1, STC1, HLA-DQB1, LAT, STAB2, SERPINA3, IDO1, CBLB, PCSK1, INSL6, EGFR, JAK2, SEPTIN7, IL18, SOCS1, CCL26, FOS, FGFRL1, FGF23, IRF1, DEFB118, NMBR, SYK, LCN12, CORT, NFKBIA, GREM2, PPARA, BPI, CSF1R, TKFC, MAPK1, TNFSF10, IGL, B2M, LHB, CTSB, LTF, MCHR2, DEFB4A, PDIA3, ANGPT1, RFXANK, ISG20, CCL21, MMP9, TLR8, NCR3, SPINK5, LYZ, RNASE2, RLN2, NR1H3, CALCRL, MAVS, IL18R1, DMBT1, IL15RA, FGR, IL1RN, CTSE, TNFSF13, HNF4G, IL20, LTB4R2, CHGB, BMP4, NODAL, ACVR1C, LCN1, TBK1, CXCL2, RXFP2, CRIPTO3, PTPN11, TGFBR3, THBS1, AVPR1B, LBP, PLTP, HMGB1, NTF4, IL2RA, MICA, IL12RB2, DEFB123, PLXNA3, CIITA, PTK2, TNFSF12, EDN2, TMPRSS6, PROC, BPIFB6, TK2, BPIFB1, XCR1, GIP, BPIFA1, IL18RAP, TCF7L2, LCN15, FGF14, FLT1, GIPR, IFNGR2, PCSK2, IFNE, SOCS3, NFKBIE, TNFRSF10A, GDNF, SEMA6B, ESRRB, PRLH, NRG3, PAEP, CXCL9, S100A1, S100A5, BRD8, CX3CR1, RAF1, MLNR, CCL1, TGFA, MAPK14, NFATC3, HLA-DRA, APOBEC3G, CCL13, HFE, JAG2, ADAR, SEMA3G, CRIPTO, IKBKE, RABEP2, TAFA4, BMP10, OLR1, ZYX, MC3R, FGFR4, LACRT, LTBP4, THRA, HLA-F, BMPR1B, ADCYAP1R1, GDF6, TAPBPL, HSP90AB1, VDR, IL36B, FABP5, NR5A2, CD8B, SPAG11B, IKBKB, HLA-DMB, CLCF1, TAPBP, INHA, AMBN, INS-IGF2, TOR2A, GMFG, KIR2DS5, IL31RA, PF4, CGB8, C3AR1, SEMA3A, EIF2AK2, IL32, IL17RD, FAM3C, DDX17, AGTR1, MPL, TLR7, DEFA3, C5, IL25, CSK, GHRH, TNFSF15, LCN2, MAP3K8, PROK1, KIR3DL2

Column: Table_3.xlsx-Target_genes_of_hsa-miR-146-Target_DEGs_of_hsa-miR-146
Caption: module, while 78 genes were negatively correlated with pJIA in the yellow module ( **Supplementary Table 3**)  Positive and negative correlation modules with pJIA or Uveitis  Click here for additional data file
Genes (128): TBP, XAF1, IFI44, MKLN1, TRMT1L, GART, NUMB, ISG15, NFATC2IP, TBL1XR1, CALCOCO1, RIGI, LRRFIP2, C9orf72, SEC23IP, CEP44, TRIM22, MBD4, EPSTI1, FRY, RREB1, APOL6, FOXP1, RSKR, XPNPEP3, COPA, ZNF436, ADAR, CASP7, MR1, PDIK1L, MICAL2, SMAD4, CBX3, ARPC5, IFIT5, ALG10B, CLEC2D, ANKRD46, SLC46A3, RNF14, BTN2A2, PUM1, ZFP3, H2BC3, TTF2, TRIT1, L1CAM, CUL5, KIAA0513, IFIT1, USP48, RHOBTB3, SNTB2, LBR, H2BC9, ODF2L, RAPGEF6, DDA1, SF1, RUFY2, CALCOCO2, STAT1, MX2, ATG7, PBLD, LPP, DCAF7, IFI44L, ZNF652, P2RX7, IBTK, BRCA1, SLPI, MGA, FNBP4, SAR1A, MED20, ZFYVE1, PKN2, SPRY3, OAS2, SESN3, CAT, HELZ, SLC12A6, SENP5, RNF8, ASXL2, H3C7, TEP1, GPR107, GPM6B, MLEC, IFITM1, CBX5, SMAD2, KPNA1, SPATS2L, MDM4, MFAP3, FRMD8, PRKAB2, ZNF764, ZNF738, HYCC2, DENND11, ZNF117, PARP9, PRP4K, HIF1AN, ULK2, STON2, H2AC19, SAMD9L, H3C4, CELF2, IRF5, IFI6, VPS13D, RSAD2, FRYL, KIF1C, CDK12, IFIT3, SH3TC2, ACTN4, H2AC12

Column: Table_3.xlsx-Target_genes_of_hsa-miR-146-Unnamed_1
Genes (20): PDXK, NFKB1, PTPN1, GNS, ITGB2, PCM1, MNT, ACTN4, IRS2, HK2, STK40, YTHDC1, PTPRE, YWHAB, LBR, ZMIZ1, RHOA, HSPA1A, COPA, EPB41

Column: Table_3.xlsx-Target_genes_of_hsa-miR-146-Unnamed_2
Genes (118): GABRP, FBXO32, ERBB2, EML4, PIF1, ELL3, OTUD7B, KLF7, ITGB3, CDH6, CAPZB, MDM4, SMAD3, ESD, NSF, RNF8, RUFY2, ARHGAP32, FAF1, MKLN1, KBTBD2, SNTB2, CCN4, RHOBTB3, EVI5, NKX3-1, LEPROT, PRKCE, ELFN2, CFLAR, FNBP4, ATP6V1C2, MDN1, SIX1, CDC42BPA, NHERF2, AP2B1, PRRC1, SCD, AFG2A, FAM110B, EGFR, ZNF544, SGCD, CPM, TRAF6, MCM10, GXYLT2, SCAMP1, ATG13, H1-2, CAT, SUCLG2, RCAN1, WNT5A, NAV2, COX15, BRK1, GOLGA3, BTG2, ALKBH5, KIF22, ASB6, SLC48A1, ZBTB2, HEMK2, MMRN2, FBXW7, PI4K2A, HNRNPA0, BCLAF1, RAP2B, CTSC, ELL2, TANC2, ZNF229, SKIL, TBL1XR1, RABEP1, RAB3B, LPP, FN1, IVD, NUCKS1, TSPAN11, TLCD5, MEF2C, TIMP3, EFNA5, TRIM14, MAP3K8, ITPRID2, EEF2, PECAM1, TRAK1, PGK1, UBE2W, LAMC2, CNNM1, SRXN1, RHOA, SIKE1, CYTIP, PMAIP1, ARF6, PDE7B, ROCK1, TRIM8, CASKIN1, NODAL, PRDM15, ANKRD12, PPP1R11, POGLUT3, CDC14B, IRS2, DUSP1, CDKN3

Column: Table_3.xlsx-Target_genes_of_hsa-miR-146-Unnamed_3
Genes (16): RABEP1, KLRD1, SLPI, LSM4, TMX1, XAF1, NCOA7, SPCS1, CHD9, PRDX4, IFITM1, C2orf68, IFIT5, IFI27, DGCR6L, GMFB

Column: Table_5.xlsx-positive_correlation_modules-Unnamed_2
Caption: cascade, MHC class II antigen presentation, PI3K/AKT signaling, cell adhesion, and so on ( **Supplementary Table 5**)  Click here for additional data file
Genes (62): PSMD2, RLN3, JUND, TGFB1, TYK2, NFATC1, IKBKG, ACO1, AHNAK, CD4, ILK, ARAF, ACTG1, RXRB, RAC2, RAET1G, PLCG2, LTBP4, PSMD4, INPP5D, NFATC3, CSF1R, ACVR1B, IKBKB, NPFF, NDRG1, IGF2R, VAV1, GHRHR, NR2E3, GPI, SKIC2, GRN, RARA, HSPA1B, CSK, CYBB, ADAR, ADRM1, TRPC4AP, PROC, GALP, CMTM7, ZYX, NFKB1, ZC3HAV1, CMTM3, MC1R, ITGB2, JUN, PSME3, PSMD1, SYK, IL4R, VIPR1, SEMA4D, SLIT1, RHOA, PIK3R1, FGR, HSPA1A, TPM2

Column: Table_5.xlsx-positive_correlation_modules-Unnamed_6
Caption: cascade, MHC class II antigen presentation, PI3K/AKT signaling, cell adhesion, and so on ( **Supplementary Table 5**)  Click here for additional data file
Genes (232): IL1RAP, S100A12, MUC5AC, C5, IRF7, CD74, FPR1, TYMP, ISG15, HLA-DRB4, AKT2, EDNRB, STAT3, TRIM22, TXLNA, TNFSF8, PTAFR, FLT3LG, S100A7, UCN, FPR2, CALCA, PPBP, GSK3B, NOD2, TAPBPL, S100A9, AHNAK, CD1D, TMSB10, CMTM8, RELA, ANGPT1, MAPK14, ELANE, LCN2, ARRB1, PAK2, PI3, PSME1, IL10RB, ERAP2, BMPR2, NENF, ACO1, C3AR1, IKBKG, NR2C2, HLA-DMB, IL1R1, PROK2, SH2D1A, IL6ST, RAF1, PLXND1, MMP9, TGFB1, F2RL1, NOX1, SHC1, HLA-C, TAPBP, AVPR1A, PLSCR1, PPARD, TAP1, LTBR, PLCG2, TYROBP, HLA-F, S100A6, INPP5D, RNASE3, CTSB, NR6A1, KRAS, PSME3, PTPRC, IKBKE, OGFR, FCGRT, SEMA4B, LYZ, MPO, AR, TGFBR2, IL10, ADIPOR2, TK2, LMBR1L, TNFRSF10B, IL4R, CXCR2, LRP1, TNFRSF1A, RBP1, VIPR1, SH3BP2, ITGAV, INSL3, ADAR, CMTM7, STAT1, CBL, TNFSF15, TNFSF13B, HSPA1L, IFIH1, HCST, CMTM2, PPARA, TNFSF10, SLC11A1, TYK2, DHX58, ACVR1B, PIK3CB, IFNGR1, MR1, RAC1, S100A11, ISG20, CSF3R, RNASE2, SLC29A3, CCL2, UBXN1, IL2RG, CD4, PIK3R2, CD86, CD209, CYLD, SEMA4A, ESRRA, CMTM1, HLA-A, LRSAM1, TANK, CALR, MICB, IL17RA, RSAD2, CRLF3, HLA-DMA, GRN, CMTM3, CYBB, FURIN, AKT1, TGFA, PPARG, CTLA4, APOBEC3C, PTGFR, CMKLR1, NR1H3, NLRX1, ZYX, PRKCA, CTSS, PTK2B, SEMA4D, TMSB4X, RBP7, DDX17, MX1, ADIPOR1, CASP3, CKLF, GRB2, TLR7, PSMD2, AGER, SORT1, NFYA, CAT, NR1I3, PSMD6, CGA, TLR2, TNFRSF10A, SHC4, TPM2, IFNGR2, NR3C1, LTB4R, GPR32, NRG1, TNFRSF10C, HLA-DOB, S100A8, NR2C1, CSF2RB, CD14, PF4, TNFRSF10D, ACVR2A, CIITA, MX2, FCGR2B, IGF2R, PML, STC1, EIF2AK2, TNFRSF9, ZC3HAV1, GH1, JAK2, HAMP, NFYC, CD81, IL27RA, SYK, SP1, VEGFB, INSR, SLC40A1, CREB1, IL6R, IFNAR2, TNFSF13, PIK3CD, RFX5, LMBR1, CLEC11A, GBP2, LTBP3, MAVS, RABEP2, IRF9, TRAF3

Column: Table_5.xlsx-negative_correlation_modules-Unnamed_2
Caption: cascade, MHC class II antigen presentation, PI3K/AKT signaling, cell adhesion, and so on ( **Supplementary Table 5**)  Click here for additional data file
Genes (78): BTC, AREG, TNFRSF21, KIR2DL5A, CCL5, KLRC2, IFNG, KIR2DS3, ICAM2, LAT, KIR2DL4, IL12RB2, KIR2DL3, GHRHR, CACYBP, VCAM1, NEDD4, CLCF1, LCK, KIR3DL1, CX3CR1, JAG2, HCST, CMKLR1, NCR1, PDGFD, CCL4L1, KLRD1, KLRC1, CD247, IL12RB1, PDGFRB, CXCR3, CD244, LPA, KIR3DL3, KLRC3, IL32, TLR3, CCL3L1, ESM1, GZMB, CXCR6, CCL3, IL22, KIR2DL2, PTGDR, IL2RB, MIF, NCR3, RORA, GCG, KIR3DL2, KIR2DS1, TGFBR3, GNLY, FYN, CD8A, SH2D1B, PAEP, NMB, LGR6, KIR2DS5, PDGFB, PRF1, KIR2DL1, NENF, PPARA, IL10RA, F2R, TNFAIP3, IL17C, CCL3L3, PTGER2, PTGDS, FASLG, ADRB2, ZAP70

Column: Table_5.xlsx-negative_correlation_modules-Unnamed_6
Caption: cascade, MHC class II antigen presentation, PI3K/AKT signaling, cell adhesion, and so on ( **Supplementary Table 5**)  Click here for additional data file
Genes (306): ESR1, NCR1, VIPR2, PTGER4, UNC93B1, CALCRL, TEC, INSL4, IRF5, CD3G, DMBT1, STAB2, JAG2, PMCH, AP3B1, IL22RA1, IL17C, TNFRSF25, RASGRP3, BMP7, NFYC, NRP1, PTK2, CALCA, PYY, ITGB2, PDGFB, CER1, CRLF2, CD86, MC2R, CIITA, PDK1, MAPK1, NENF, CDC42, S100A7A, PRKCB, NPPA, IFNB1, HMGB1, SORT1, CCR8, HSP90AA1, GAST, SLIT1, CXCR6, RXFP3, APOH, LEPR, TNFRSF10D, SEMA6D, DUOX1, CANX, IL19, TXLNA, SRC, RARB, FGFR2, CHP2, HLA-DQB1, AHNAK, NODAL, IFNL2, ACVR1B, RARG, APOBEC3G, IFNA4, IL23R, SSTR2, HLA-G, PTGER1, SH3BP2, RHOA, NR3C2, TEK, CSF1, RAET1E, TNFRSF4, PAEP, RIGI, IL22, PLCG2, CCL16, BMP1, IL25, BECN1, SH2D1A, APOBEC3F, PGLYRP1, LCNL1, FGF5, ACKR2, IKBKB, IFNE, SEMA3F, LTBP4, S1PR1, PTGDR2, LTF, OBP2B, IL24, NPR3, TMSB4Y, FGF18, HSPA4, LTBP2, BMP6, DDX17, DEFB126, GHRL, NOX1, ULBP2, PLXNC1, TNFSF18, WFDC2, PTH2R, S100Z, TMPRSS6, PML, FCN2, IL17D, GNRHR, LTB, PRLR, SEMA5B, PSMD10, TAP2, DEFA5, LTBP1, PLXNA2, CYLD, CXCL5, SLC11A1, AKT2, GFAP, IFNA7, IFNA17, BMP8A, HLA-DQA1, CCL18, FGF4, CACYBP, PPP3CC, LTA, MASP2, HSP90AB1, HTR3C, AR, LMBR1, SEMA6A, SOS2, HFE, NCR3, IL6, CD79A, CXCL14, BMP2, HLA-DOA, CRHR2, TNFRSF13C, CELA1, NR2F2, PDGFD, BMP15, BIRC5, IL21, CCL28, TNFSF9, IL33R, KIR3DL3, ANGPT1, CXCL17, OSMR, AGT, ANGPTL2, PIK3CA, TAPBP, PLCG1, NRP2, TGFA, RXRB, CBL, KIR3DL1, NGF, RLN2, LCN8, CD209, ZC3HAV1L, INHBC, NEO1, BPIFA2, BACH2, VAV2, FGA, GNRH1, FABP4, AKT3, IGF1R, NR0B2, MPL, RORA, S100A16, NRG1, OGFR, IL37, HLA-DOB, MR1, AIMP1, ACVR2B, BPIFA1, SSTR1, MAP2K2, FOS, PPP3R2, GSK3B, MSR1, EGF, RAC2, MET, PTN, PTPN11, EIF2AK2, OPRL1, IFNA16, EGFR, MUC5AC, PAK3, ARRB1, INSL3, ENG, GRB2, LBP, EDN1, FGFR1, LTB4R2, CMTM6, BMP8B, MAPT, PSMD8, FGF1, PTGER3, ARTN, ACO1, SEMA3C, SP1, RXFP2, GLP1R, BMPR1B, BDNF, JUN, PSMC3, IL16, JAK1, SPAG11A, BPIFA3, IL9R, IL1RN, ANXA6, PDGFC, NR6A1, TRH, MASP1, S100A13, CD4, GDF3, PSMD4, NCOR2, ADCYAP1R1, GHRHR, AGER, PSMC2, ANGPTL3, TK2, SOCS1, CRP, FGF3, CAT, NOS1, PLXNB1, PRKCQ, EPO, CRHR1, KIR2DL4, IFNA14, R3HDML, PIK3CD, CX3CL1, NFYB, MAPK8, PSMD1, STC1, FLT4, OPRK1, PSMC1, GALR3, FGF2, CYBB, CORT, FGF14, NFATC4, KIR2DL5A, AVPR2, EPOR, CRABP1, KIR2DL1
